Paper: PMC8017643 (part 5 of 5)
Gene lists read by software from the paper's tables and supplementary files (Rummagene). Names were converted to human gene symbols, whatever the organism studied; row order is not kept.

Column: 13195_2021_810_MOESM10_ESM.xlsx-PositiveEnriched_Amygdala-SYMBOL
Caption: v7.0; http://www.disgenet.org/ gene sets (Additional file 1: Supplementary Figure S3; Supplementary Tables 8 and **9**)  Additional file 10
Genes (971): A2M, ABCA13, ABCA3, ABCA6, ABCB1, ABCB4, ABCB7, ABCD3, ABCF1, ABCF2, ABI3, ABT1, ABTB3, ACE, ACLY, ACP1, ACP5, ACSL4, ADAM10, ADAMTS17, ADAR, ADCY3, ADCY8, ADD1, ADGRG2, ADH1B, ADH7, ADNP, ADRA1A, ADRA2A, ADRA2B, ADRA2C, AFF3, AFF4, AFG1L, AGAP1, AGER, AGTPBP1, AGTR1, AIFM1, AIP, AJUBA, AKAP10, AKAP6, ALDH1A2, ALDH1A3, ALDH3A2, ALG13, ALK, ALKBH8, ALOX12B, ALYREF, ANGPT2, ANGPTL4, ANK3, ANKK1, ANKRD7, ANLN, ANOS1, ANXA2, AP3B1, AP3D1, APAF1, APEX1, APP, AR, ARCN1, ARFGAP2, ARHGAP26, ARL14EP, ARL6, ARSA, ARX, ASCC1, ASCC3, ASH1L, ASIC2, ASTN1, ASXL3, ATIC, ATM, ATP2B3, ATP5F1B, ATP6V1B2, ATP7A, ATP7B, ATP8A2, AURKA, AXIN1, B2M, BACE1, BAG3, BBS9, BCAT1, BCKDK, BCL11B, BCL2L1, BCL3, BCR, BGLAP, BICD2, BIRC3, BIRC5, BMAL1, BMP2, BMP6, BMP7, BRCA1, BRF1, BSCL2, BTD, BTG3, C12orf57, C1QA, C1QB, C4A, CACNA1C, CACNA1E, CACNB2, CADM1, CADPS2, CALB2, CALCA, CALR, CALU, CALY, CAP1, CAPG, CAPZA1, CASR, CAST, CAVIN1, CC2D1A, CCDC47, CCDC91, CCDC92, CCL3, CCN2, CCND1, CCR2, CCR9, CCSER1, CCT3, CCT5, CCT7, CD163, CD209, CD274, CD36, CD68, CD86, CDC73, CDH1, CDH13, CDH15, CDH18, CDH2, CDH5, CDH7, CDH8, CDH9, CDKN2D, CEACAM1, CEBPB, CEP41, CES1, CFTR, CHAMP1, CHD2, CHD3, CHIA, CHL1, CHRFAM7A, CHRM5, CHRNA4, CHRNB2, CHST14, CLEC10A, CLIC1, CLPB, CLPTM1L, CLSTN2, CNN2, CNPY2, CNPY3, CNR1, COG4, COL13A1, COL1A1, COL1A2, COL3A1, COL5A2, COL6A3, COLEC12, COMMD1, COMP, COP1, COPA, COPS6, COPS7A, CORO1C, CP, CPT1B, CRABP1, CRBN, CRH, CRISPLD2, CRYAB, CSF2RB, CSMD3, CSNK1A1, CST7, CTBP2, CTC1, CTF1, CTNNA1, CTNNB1, CTSB, CTSC, CTSD, CTTN, CUL4B, CXCL6, CYBA, CYBB, CYLD, CYP19A1, CYP26A1, CYP26B1, CYP2R1, CYP7B1, CYSLTR2, CYTL1, D2HGDH, DAPK1, DBNL, DCC, DCTN1, DDB1, DDR2, DDX1, DDX54, DDX60, DEGS1, DERL1, DGKB, DHCR24, DHCR7, DIDO1, DIO3, DKK2, DLC1, DLGAP2, DLX1, DLX5, DNAAF2, DNAI2, DNM3, DNMT1, DOCK1, DOCK4, DPP6, DPP9, DPYD, DRAXIN, DRD2, DRD3, DRD5, DSCAM, DSCAML1, DSG1, DUSP4, DYNC1H1, EARS2, ECM2, EDIL3, EDN1, EEF1A2, EFEMP1, EFNB2, EGF, EGLN3, EHD3, EIF2AK1, EIF2AK2, EIF2AK4, EIF2S1, EIF3B, EIF4B, EIF6, ELN, ELP3, EMB, EMP1, ENG, ENO1, ENO2, EPHB2, EPS8, ERBB2, ERCC3, ERCC6L, ERLIN2, ESD, ESR1, ESR2, ETFA, EXO1, F13A1, F2R, F5, F9, FAN1, FARSB, FAS, FASN, FAT1, FBN1, FBP1, FBXO21, FBXW11, FCER2, FCGBP, FDFT1, FGF1, FGF14, FGF17, FGF18, FGFR1, FGL2, FHIT, FKBP15, FKBP4, FKBP5, FKTN, FLRT3, FLT4, FN1, FOLR1, FOXG1, FOXO1, FPGT, FRMPD4, FRY, FSTL1, FTO, FXYD2, FYB1, FYN, GAA, GABRA2, GABRB1, GABRB2, GABRG3, GABRR1, GADD45A, GAK, GALR1, GAPDH, GAS6, GAST, GATA3, GBA1, GCC1, GCH1, GEMIN4, GFAP, GHRL, GHSR, GINS2, GLB1, GLIS3, GLO1, GLP1R, GLRA2, GLYAT, GMPR2, GNAS, GOT2, GPR183, GRB14, GREM1, GRIA1, GRID1, GRIK1, GRIK3, GRIK4, GRIN2B, GRIN2D, GRIN3A, GRM1, GRM5, GRM7, GRM8, GRN, GRPEL1, GSK3B, GSKIP, GSN, GSTA5, GSTM1, GSTP1, GTF2I, GUSB, HADHA, HARS1, HCN1, HDAC1, HDLBP, HEXA, HFE, HGF, HIKESHI, HK2, HLA-A, HLA-DQB1, HLA-DRA, HLA-DRB5, HLTF, HMGA1, HMGCL, HMGCR, HMGN5, HOMER3, HPGD, HRAS, HRH1, HS6ST1, HSD11B1, HSD17B4, HSP90AA1, HSP90AB1, HSP90B1, HSPA1B, HSPA4, HSPA5, HSPA8, HSPB1, HSPD1, HSPH1, HTR1A, HTR1B, HTR2A, HTR3A, HTR4, HTR7, HYCC1, ICOS, IDH1, IFI27, IFI35, IFI44, IFIT2, IFIT3, IFITM3, IFT80, IGF2, IGF2R, IGFBP3, IKZF2, IL16, IL17RD, IL1B, IL1R1, IL2RB, IL4R, IL6R, IL6ST, ILK, IMMT, IMPA1, IMPA2, INA, ING1, IPO7, IRF7, IRS2, IRX1, ISYNA1, ITGA5, ITGA9, ITGAX, ITGB1BP1, ITGB2, ITIH4, JAKMIP1, KARS1, KAT8, KCNJ6, KCNQ2, KDR, KIF3A, KIF3C, KIT, KLF12, KLF5, KLHL5, KPNA3, KRT1, KRT10, KRT17, KRT18, KRT20, L1CAM, LAMB1, LAMB2, LAMC3, LAPTM5, LDHA, LDLR, LEPR, LETM1, LGALS3, LGALS3BP, LGALS7, LGI1, LGR6, LHFPL2, LIF, LINGO2, LMAN2L, LNPEP, LNPK, LOX, LOXL1, LOXL2, LPL, LRP2, LRRC7, LRRK2, LRRN3, LRRTM3, LSAMP, LSS, LTA, LUM, LY86, LZTR1, M6PR, MACROD2, MAD1L1, MAGI2, MAML3, MANEA, MAP1B, MAP2K1, MAP2K5, MAP2K6, MAPK8IP3, MARCKS, MBD5, MDGA1, ME1, ME2, MECOM, MECP2, MET, MFN2, MGAT2, MGMT, MICU1, MLH3, MMAB, MMP14, MMP15, MMP2, MPDZ, MPEG1, MPZ, MRC1, MRE11, MRPL13, MSH2, MSH3, MSL3, MSN, MSX1, MTF1, MTOR, MUTYH, MVK, MYC, MYO5B, MYT1L, NABP1, NANS, NAP1L4, NBAS, NBEA, NCAM1, NCAPG2, NCOA1, NDC1, NDE1, NDEL1, NDRG1, NDST1, NEDD4, NEFM, NEK2, NELL1, NETO2, NGF, NHLH2, NINJ1, NISCH, NKAIN2, NKX2-1, NLRP1, NLRP3, NME2, NOP16, NOS1, NOS2, NOS3, NOTCH2, NOTCH4, NPHS2, NPPA, NPR1, NPR3, NPY1R, NPY2R, NR0B2, NR3C2, NRCAM, NRP2, NSF, NTRK2, NTRK3, NTSR1, NUMA1, NUP133, OAS1, OAS2, OASL, ODC1, OGG1, OLIG2, OPA1, OPRK1, OPRM1, ORAI1, OSBPL8, OSGEP, OTULIN, OTX2, OXTR, P4HB, P4HTM, PACS1, PAPPA, PCDH12, PCDH19, PCDH9, PCDHA3, PCNT, PCOLCE, PCSK1, PCSK5, PCYOX1, PDE10A, PDE11A, PDXK, PDYN, PEA15, PEX13, PEX14, PEX16, PEX19, PEX5L, PEX6, PEX7, PFKFB3, PGAM1, PGP, PGR, PHB1, PIBF1, PIGA, PIK3C3, PIWIL1, PJA1, PKM, PLAT, PLAU, PLCE1, PLCXD3, PLEK, PLPP1, PML, POLR2A, POU4F1, POU6F2, PPM1D, PPP2CA, PPP2R5D, PRCC, PRDM2, PRDX3, PREPL, PRKCA, PRKCD, PRNP, PROKR2, PRPF8, PRPS1, PSEN1, PSMB4, PSMB8, PSMD3, PSMD6, PSMD8, PSME2, PTK2B, PTPN6, PTPRC, PTPRF, PTPRG, PTPRO, PTPRR, PTX3, PUM1, RAB11FIP5, RAB39B, RAB7B, RAC1, RAD21, RAD51D, RAMP2, RAP1GAP, RASA1, RASGRF1, RBM20, RBP1, RCAN1, RCN3, RECQL, RELN, RET, RFC1, RGS2, RGS4, RHOJ, RIMS1, RINT1, RNASEH2C, RNASET2, RNF113A, RNF6, ROBO1, ROCK2, RPL6, RPS6, RPS6KA2, RPS6KA5, RRM2B, RSAD2, RSPH4A, RTL6, RTP4, RTTN, RXRA, RXRB, RYR2, S100A10, S1PR2, SALL4, SAMHD1, SCAPER, SCN11A, SCN9A, SCNN1G, SDC3, SDF2L1, SDHA, SDHAF2, SEM1, SEMA3E, SEMA5A, SEPTIN9, SERPINA3, SERPINF1, SERPING1, SERPINH1, SETD2, SEZ6L, SFN, SFPQ, SH3BP2, SHANK3, SIGLEC1, SLC11A1, SLC13A4, SLC17A5, SLC19A1, SLC1A1, SLC1A4, SLC1A6, SLC20A2, SLC22A2, SLC24A3, SLC29A3, SLC39A10, SLC39A3, SLC39A6, SLC45A2, SLC49A4, SLC4A10, SLC5A3, SLC5A5, SLC67A1, SLC6A12, SLC6A13, SLC6A15, SLC8A1, SLC9A1, SLCO3A1, SLIT3, SLK, SLX4, SMAD4, SMARCA4, SMARCC1, SMC1A, SMO, SMPD1, SND1, SNX14, SNX27, SNX3, SOCS1, SOD2, SORCS2, SORL1, SOX5, SPATA21, SPECC1L, SPHK2, SPI1, SPN, SPP1, SPR, SPTAN1, SQLE, SREBF2, SSTR1, SSTR4, SSTR5, ST18, ST3GAL1, ST3GAL3, STAB1, STAT1, STAT3, STAT6, STIM2, STIP1, STK39, STK4, STN1, STRA6, SUCLA2, SYN2, SYN3, SYNE2, SYNGR1, TAC1, TACR1, TACR3, TAF1, TAF6, TALDO1, TBC1D25, TBC1D8B, TBCD, TBCK, TCF7L1, TCN2, TENM3, TENM4, TERF2, TG, TGFB2, TGFBI, TGFBR2, THBD, THSD4, THSD7A, THSD7B, TICAM1, TIMP2, TLK2, TLL2, TLR2, TLR4, TMCO1, TMEM127, TMEM230, TMEM43, TMSB10, TMX2, TNFAIP3, TNFAIP8, TNFRSF1A, TNFRSF21, TNFSF13, TNNI3, TNR, TOMM40, TP63, TP73, TPI1, TPM3, TPR, TRAF1, TRAP1, TRAPPC4, TREM2, TRH, TRIM22, TRIM63, TRPA1, TRPC5, TRPV1, TRPV4, TTLL9, TUFM, TXNRD1, TYMP, TYRP1, UBA1, UBA7, UBE2T, ULK4, UMPS, UNC5C, UPP2, USP27X, VAV1, VAV3, VCP, VIM, VPS13B, VPS13D, VPS35, VPS53, VTI1A, VWF, WAC, WDR17, WDR45B, WIF1, WNK3, WNT2B, WNT3A, WNT5A, WNT5B, XAF1, XDH, XK, XKR4, XRCC2, XRCC4, YIF1A, YIPF3, YME1L1, YWHAG, ZBTB7B, ZDHHC9, ZNF804A
